Paper: PMC10008951
Source: Rummagene, which extracts columns of genes from supplementary tables. Genes are given as human symbols even where the study used another organism, and not in the table's order.

Column: Table_2.xlsx-Summary-Name
Caption: Click here for additional data file
Genes (199): BMI1 GATA3 CNOT3 TCF21 ZNF652 SETDB1 E2F7 FOXA2 MYBL1 YY1 RAD21 ZFP42 EED FOXM1 DROSHA PAX6 ESR1 CTCF SIN3B PHF8 DCP1A SMAD2 YAP1 SALL4 TAL1 SOX9 DMRT1 ZIC3 SMARCA4 PBX1 BCL3 ELK1 LMO2 E2F4 STAT4 STAT6 RARG GFI1B TP53 GLI1 CEBPB NUCKS1 FOXO3 SMAD3 NR1I2 MYBL2 HCFC1 CREB1 MEIS1 EP300 TRIM28 SOX17 THRA ZNF263 TFEB TET1 CIITA JUN ETS1 SMAD1 SMAD4 KDM5B ZNF281 KDM5A IRF1 XRN2 MYC TCF7L2 AR AP1S2 VDR DLX4 MYB DNAJC2 CUX1 FLI1 TBP TEAD4 TCF4 IRF8 PRDM16 HIF1A RELA FOXP3 POU5F1 MYCN MTF2 TBX5 PDX1 SOX2 DACH1 RCOR3 ASXL1 RNF2 KLF2 SREBF2 TP63 ZNF274 GBX2 AHR SRY KDM6A NR3C1 HOXD13 CREM NOTCH1 PHC1 SRF POU3F2 EOMES GATA2 NANOG RBPJ MITF TCF7 CEBPA PRDM14 OLIG2 EZH2 GATA1 NR1H3 RUNX1 CEBPD MEF2A TFCP2L1 ESR2 TFAP2A TFAP2C KLF1 EWSR1 NR0B1 ARNT STAT1 CHD1 ELF5 KLF4 STAT5A JARID2 HOXA2 ZFX NFE2L2 ETS2 FOXO1 RCOR1 CHD7 ASH2L THAP11 RCOR2 SUZ12 ZNF217 CTNNB1 CRX FOXP2 NACC1 SIN3A E2F1 NFIB EGR1 CDX2 TAF7L SALL1 PAX3 MECOM HOXB4 STAT3 PPARG TTF2 ATF3 PADI4 PRDM5 NR4A2 RUNX2 HNF4A SPI1 ERG CCND1 HSF1 WT1 CDKN2AIP CLOCK ZNF322 IKZF1 SOX11 SREBF1 ELF1 REST PPARD BACH1 SCLY LYL1 GATA4 TBX3 KLF5 HTT HOXC9 TCF3 ESRRB BCL11B FOXP1

Column: Table_4.xlsx-Sheet1-Symbol
Caption: Click here for additional data file
Genes (923): B3GALNT2 PSMB4 PKD1L2 DDX46 OSBPL10 CUX2 AKIRIN2 RAD50 IGFBP3 MSI2 LAMA2 IL7 CCND1 HSD17B2 MANEAL SPDL1 SLC28A3 ERBB2 MYO5B TTC9 PKIA SDK2 RABEP2 SPECC1L HDLBP YBX1 FOXA1 ANXA2 BTG1 HMCES CUX1 PFKFB4 STXBP4 ELOVL6 MTHFD1L CHST2 NCALD SEC24B ANP32E IARS1 OSTF1 BCLAF1 HES1 MME BCAR1 ROBO1 SMARCA2 TMX1 MAP1S ZRANB2 SLC7A2 SNCA CMSS1 TSPAN11 GCLM GHR ACTN4 TRPS1 KLF6 CYB5D2 SAT1 CCNG2 DST TMEM50A HS3ST3B1 CSMD3 HNRNPD LRRC58 ZZZ3 OASL EGF ASPSCR1 PITPNC1 KLF9 ZNF354A CEP112 ARL4D SCPEP1 CHMP2B KIAA0232 IRS1 PABPC1 TCF3 NFIL3 ATP6V1B2 HSPA4 TTC13 SEMA3A ADORA2B YIPF5 FOXC1 CCND3 IGSF3 MSH2 ZNF217 TACC2 TAC4 ZNF516 SEC14L1 TLL1 IL15 ATXN10 PEX12 PODXL ID4 FGD6 NOS1 ENO1 MORC3 NANOS1 UMPS MYO9B NDRG4 PARP14 PARN CELF2 VANGL2 NFIB USP22 SHISA3 NUFIP2 SLC6A6 MBP SMARCAD1 CD68 KPNA3 HEMK2 FBXO11 GPC6 MAN1A1 UBE4B CUL4A MAP4K3 ANO5 MGAT5 LYPD1 SMAD3 SMC2 SKI TLCD4 ADD2 MED10 TNRC6C TENM4 MRTFB PELI1 SIAH3 TRAM1 GSDMC MYLK TNC GADD45B PCCB NUCB2 EPS15 STEAP3 AGAP1 ETV6 TNFRSF8 HEBP1 TMSB10 TMEM117 CDC42SE2 FBXL7 TAGAP OTUD4 GSPT1 DDX10 UTRN TEX15 NTRK2 CLYBL RELT DYRK2 MEF2D EXOC3L4 PTX3 BICD1 PCMTD1 SYK CDT1 PCSK9 RGMA SREK1 DYNC1H1 ID2 BRIP1 SPAG6 GTF3A SKIL GALNT5 NR4A3 PIK3IP1 DNAJC11 KRT15 SLC30A5 IQSEC1 USP42 AGL ESM1 G2E3 NPEPPS MED24 METTL14 SNX16 PCDH9 PTTG1IP RNH1 PSMD3 PRKCA SLIT2 CLN8 TRAPPC6B CACNA1A CTSO PAPSS2 LRBA SLC7A1 ERBB3 TBC1D2B ATP1A1 ACACB UGCG CYP3A5 AJAP1 GNG7 MAGED1 CABIN1 B3GNT7 LIF ADAMTS9 GBP2 CCDC68 DAPK1 SDAD1 CD164 MPHOSPH6 RREB1 GASK1B WWOX PITPNM3 SP110 LHFPL2 CLUH H2AX A1BG ZBTB20 EEF1E1 ABTB3 TMSB4X TEAD4 TANGO6 HS3ST1 EDNRA HNRNPU ERRFI1 SLC38A2 RAP1GAP2 ATP2C2 BIRC5 GPR157 TMPRSS2 AMMECR1 ZZEF1 SHMT1 NAV2 PRSS12 CHRNA7 NEDD1 MAN2A1 SND1 CFDP1 FTO RUFY4 SFXN5 ESRP2 UGGT2 NFAT5 PDE4D TM4SF1 PISD MBNL2 ARL4C ELOVL5 CYC1 RCAN1 RXFP1 HAPLN3 PPP3CA AUP1 ALDH3A1 MAP2K6 EIF3B CPT2 DENND5A AKAP8L OPA1 SLC3A2 RPS6KA1 CPNE7 IFT57 SPSB1 NFKB1 RFX7 TJP2 COL4A2 KIF3A GRB10 ZMIZ1 PSD3 EEF2K CPEB3 MACROH2A1 PRDX1 GOT2 NAMPT NDST1 SLC7A11 HOXB3 THSD4 AGTPBP1 FAT4 ZMYND11 NR1D1 ZFAND6 FN1 PRSS54 CENPE ZBTB7C GNAL MAP3K13 GADD45A MREG QSOX1 EFR3A LIMK2 HIVEP3 KIF14 NACC2 SMYD3 PPIF H1-10 SLC44A4 PIK3R1 SMTN EREG NUDCD1 CHST11 MTMR10 TMEM171 HRH1 VRK2 SKIC8 NUP93 BLNK ITPRIP TTLL5 SLC22A23 PSMA6 NDN COL4A5 TET2 MTSS1 SRSF2 KLF2 SLC45A4 CSF2RA ACLY RPL13A HAS2 ZNF703 HNRNPH1 TACSTD2 PAQR8 SLC2A3 TSHZ3 ARRDC4 FAT1 ANKRD6 SHCBP1 GDI2 GPX8 CLXN PDE7B PROS1 ERI3 RPL8 GOLIM4 PVR PRKD2 U2AF2 TBCE TRIM37 GTF3C1 SLC1A5 GNL3L DPYSL3 MYCBP VEGFC GMPR GPBP1 PFKP LETMD1 PDE4B APBB2 PRICKLE1 DUSP4 PMS1 AOAH UCP2 RAPGEF2 ST3GAL1 RBM34 MAF ADAM12 BCCIP INTU IL7R FLRT2 TMEM33 ENC1 SLC8A1 ADRB2 NRCAM HLCS NRG1 NDFIP2 ST14 CEP164 SUCLG1 DDHD1 PIAS1 FTH1 SPAG17 NMD3 SSBP3 ROR1 TRAF5 SLIT1 CDKN2D TOB1 LRRC8D IFNGR2 IGFBP7 CDIP1 LRIG1 SLC35F6 ZNF274 ARHGAP21 DLG1 DTNA KRT7 HIVEP1 MYOM3 AMPD3 ABCB7 NTM ARHGAP26 BHLHE40 KCNS3 DTNB DDIT3 NFIX GMDS SUMF1 ARL10 JAK1 TUBB4B INPP5A LPP PEPD FBXW4 MTMR3 LMNA ST6GALNAC2 NUMA1 AFF3 ANKRD9 WNT3 KRT5 CADM1 TRIM44 MAGI1 DAB2 CDH6 SLC16A14 SP2 STARD4 PPP1R3B BRD2 DUSP10 ANKRD10 GNAS COL23A1 CHD3 WNT7B TEX2 ITPKB AKT1 ELL2 ANKRD36 SLC36A4 RGMB DNAJC15 TBCA TACC1 BET1 TBX3 ASAP2 AKAP10 SH3PXD2A LRP8 MECOM RNF207 FNDC3A CMTR1 PLXDC2 UNC5C RHOB XBP1 TAF7 TRIM52 TBCCD1 RUNX3 CHD9 ZBED3 CPE RNF43 PHACTR2 FANCL TCF20 ANXA5 DCTN1 BRCA2 CSGALNACT1 SLC16A2 PFKM ARL15 CRTC1 HIC2 DUSP5 NCOA2 ADCK5 DHX40 IDH2 FBXO9 PDLIM7 PHLPP2 E2F7 AADAT FGFR2 SPIRE1 GNB1L TNFAIP3 CDC73 ELMOD2 PRKCQ KIAA0825 IRF2 CDKAL1 MARK2 ZPLD1 THUMPD3 MGMT RPL37 NCOR2 SLC12A8 SLC15A2 PTPRM CPNE2 MCM5 MPV17L MRPL14 GPHN CERT1 NLK PRKACA KCNQ5 TPD52 TK2 TTC12 HDAC4 KCNK3 SLC66A3 CBR4 TLE4 PLK3 TRIB1 MYC AFMID ACO1 NDC80 CYP39A1 CA2 FABP5 CCP110 KBTBD8 KDM2B SALL1 EIF5 ATP6V1E2 MCMDC2 CAST CFAP263 TUBB CHAC2 EHD4 BPTF CLTC ARHGEF28 TAF1 SLC9A9 SIK1 AP3B1 TENM2 ANK1 MYO1E PDZD2 GLIS3 KCNG1 HECTD1 IPO11 LAMA1 ANKRD33 MAML2 KARS1 MAMDC2 KLHL25 TNRC6A FAXC ASNS OSBP2 SLC1A4 IMPACT XYLT1 DDX18 HS6ST1 PPP1R15A PLEK2 GATA3 ATP6AP2 ZCCHC14 BHLHE41 MICU1 PLAC8 ANGEL1 SOX4 SAMD4A PCDH10 PCF11 SH3KBP1 PITRM1 TSLIG3A INSR MCL1 B4GALT7 B3GNT2 FUT8 MYH9 RAI1 CLPTM1L MICALL2 TRAFD1 AACS SGK1 FARP1 TRIM24 KPNA4 ANXA4 PIM1 H3-3B EIF4G3 URI1 CPSF6 SBSPON PMP22 MCC PARD6G SCARB1 PITPNA NR2F2 KRT13 SEC61G MAFK BCAR3 LPCAT2 LASP1 GNAI1 COG6 CUEDC1 TUT7 GPR85 OVOL2 GRIA3 AHDC1 NIPA1 H6PD BMP4 SNX18 JADE1 VCL HBS1L CDH13 KANK1 SASH1 LIPC CNTNAP2 GPC5 TRIM29 GLUL DGKG CAND2 CDYL2 ADAR TGFB2 ATP6V0E2 UHRF2 PLCXD1 MTIF2 ELAVL2 NAV3 APLP2 PPFIBP1 SLC1A3 ELAC2 KDM7A CBX7 PHACTR1 FXN NMNAT2 TUSC1 CD109 CHD2 CALCOCO1 GCLC COL18A1 KLHL4 BMPR2 SETD7 SIPA1L2 SLC39A10 CALR ST8SIA4 PTDSS1 GORAB PCDH17 ALKBH8 ADAMTSL1 GRIN2B CDK17 PAIP2 UVSSA TM2D1 ELOVL7 ADTRP ST3GAL3 INTS10 SLC12A2 AGRN FRMD4B MARCKSL1 DSTYK HSD17B10 MALT1 NDUFS4 DEFB1 RAP2B SNX29 KDM2A FUT2 PCLO CRISPLD2 PRDX2 STOX2 RSPO3 DNAJC1 RAB38 DHCR24 ABCC5 B3GAT2 COL4A1 API5 MKRN1 MTUS1 RPL6 SERBP1 MRPS23 MEGF9 STK40 NTPCR SLC35F3 TXNDC11 NOD1 EEF2 NUMB DPH5 MRC2 TAB2 SPRY2 MAPK10 ARL14EPL AGO2 SLC4A3 FOXQ1 SVIL CPA6 UBB KCNAB1 WBP2 SEMA6A PBK CSNK1D TBL1XR1 ZHX2 POFUT3 ZSCAN2 RAB11FIP4 DTWD1 FZD2 INHBA ARID2 PATZ1 MYH10 SPTBN1 S1PR3 MID1 ARL8B MEF2A PTPRE UBTD2 ANTXR2 NDRG1 GRHL3 ATP10A CCN2 TECR HMGA2 PTN MKLN1 MAP1B NFIA GSK3B EHD2 SMAD6 HIRA YWHAG SPATS2L GDF15 NUDCD3 RAP1B PTGFRN RGS6 SETBP1 POU3F1 MORC2 MARK1 RASGRF2 SFI1 DDX39A TLE3 STARD13 CHORDC1 UBE2Z WASF3 FUS NFE2L3 INPP4B BEND6 EEFSEC FAM78B GPR37L1 CTSB CLGN HSP90AB1 NUBPL RSF1 KDM3A NCOA7 LAMB2 ARPC1A TSHZ1 APPL2 GAS2L1 TPM1 EML5 SOD1 TMEM106B GAB1 MKI67 GCK NARS2 ARNT2 ADAMTS3 FA2H APP RNF44 GSR ARVCF SESN3 KIFC3 SLC7A8 C1GALT1 CDH5 ACSL1 SOX9 PGBD5 SMARCA5 BRD7 KLF4 FANCC DSEL SCEL FRS2 CARD11 RASSF10 SELP EML1 SLIT3 TIGD2 RNF32 UBALD2 DOCK8 TUSC3

Column: Table_4.xlsx-Sheet1-ENSEMBL
Caption: Click here for additional data file
Genes (922): PPIF ARL15 CLGN MORC3 RAD50 SLC45A4 LIF WWOX FTH1 MICALL2 KRT7 WNT3 ALKBH8 SLIT2 HAPLN3 LIMK2 EREG MYO5B HS3ST1 CFAP263 ADD2 GMPR H1-10 BCCIP SPDL1 FARP1 ANXA4 PDE7B RPL13A CDC73 IGFBP7 CCND3 CLXN GATA3 PTX3 TMEM117 ZBTB20 PDE4B AMMECR1 HMGA2 NIPA1 MEF2D AGAP1 PFKFB4 PEPD PCDH9 FANCL PTTG1IP EEF2K DDX10 TEX15 MYCBP B4GALT7 MSI2 NTM EML5 GCK FBXO9 IRF2 MAP1S TPM1 FAM78B FANCC CDK17 GRIA3 CARD11 SOD1 ARL8B MICU1 PSMB4 PPP1R15A CHRNA7 CAST SLC16A2 CSGALNACT1 RGMB FABP5 MCM5 PRKACA HRH1 GLIS3 LRIG1 TSLIG3A TRIM44 ADORA2B HOXB3 NRG1 API5 ARL10 HIC2 WASF3 TM4SF1 KANK1 CRTC1 NFIX SLIT3 INSR AKIRIN2 SH3PXD2A TUBB HNRNPH1 NEDD1 LAMA2 RPS6KA1 RCAN1 BRD2 ACO1 ELAC2 DYNC1H1 SLC28A3 SAT1 CHORDC1 KIFC3 SLC6A6 GOT2 TOB1 TNRC6A FOXA1 ACTN4 MEF2A ANO5 POFUT3 SIAH3 ANKRD33 TNRC6C MTSS1 INHBA SUMF1 ZBTB7C FLRT2 ADAMTS3 RNF32 ANTXR2 RHOB HSD17B10 PDLIM7 PSMD3 CDH13 TXNDC11 COL18A1 CEP112 PPP3CA CSNK1D NFIL3 KLHL25 TENM2 HNRNPU PCDH10 CUL4A NFE2L3 TMSB4X PPP1R3B TBX3 NUDCD1 TLE3 UGCG ATP6V1E2 B3GALNT2 ACLY FGFR2 SNX16 CCND1 MYH10 GNL3L LAMA1 PKIA DUSP5 ADRB2 SHISA3 DENND5A KDM2A BRCA2 SLC2A3 RAP2B RAP1GAP2 KDM2B S1PR3 NFIA NDST1 BCAR3 MRPS23 ALDH3A1 ST3GAL1 PGBD5 ATXN10 IL7R ZZEF1 PKD1L2 LPP SLC4A3 ATP6V0E2 PRDX1 MTMR10 THSD4 KRT5 NDFIP2 HAS2 FUS ERBB3 AKAP8L NTRK2 CAND2 ATP1A1 TK2 RAP1B SLC66A3 NAV3 IL15 ARHGAP21 OVOL2 JAK1 TUT7 OPA1 SESN3 CPT2 NARS2 VANGL2 ANP32E APP METTL14 VCL YWHAG ARL14EPL TSHZ1 EIF3B PTPRM IMPACT PDZD2 SMTN NCALD ACSL1 AJAP1 SLC15A2 EHD2 FGD6 HDAC4 TAC4 SLC38A2 SMARCAD1 HBS1L PRKD2 GPR37L1 ADAMTS9 DCTN1 LRP8 FAT1 HS3ST3B1 RPL37 APBB2 PLAC8 SCPEP1 DDIT3 SMAD6 NUMB KIF3A USP42 GPX8 ID4 EIF5 TM2D1 NFAT5 CD109 PHLPP2 AADAT ZNF516 MTUS1 PRKCQ NDRG1 MYO9B PHACTR2 AGL GNB1L FOXQ1 GSR SND1 CLN8 FBXL7 TSPAN11 FRS2 CRISPLD2 SELP AFF3 TMX1 NR1D1 TGFB2 GCLM STK40 DDX46 WBP2 TBCA KDM3A CD164 ATP6AP2 MBNL2 RASSF10 MAP3K13 BHLHE41 BMP4 PLK3 PLEK2 KBTBD8 ANXA2 RBM34 SNX29 HSPA4 RREB1 NDC80 WNT7B KPNA3 TAGAP AOAH HSD17B2 KLHL4 PARD6G TRIM52 NDN MAP1B DST MAP2K6 STEAP3 FUT8 PPFIBP1 CUX2 AHDC1 AGTPBP1 ZNF217 TRAM1 NMNAT2 ZNF703 DSTYK SVIL IFT57 MID1 DYRK2 PCDH17 BIRC5 CA2 UTRN ELOVL7 TRIB1 ERBB2 CHAC2 BET1 TLL1 QSOX1 GPR85 NCOA7 INPP5A ITPRIP PRDX2 ENC1 SLC7A8 XBP1 SASH1 STARD4 BTG1 NAMPT SNX18 SPSB1 BRD7 CBX7 PSMA6 ADAM12 ZMIZ1 BICD1 BCLAF1 MARCKSL1 INTU ST3GAL3 MYO1E MKI67 HSP90AB1 CHMP2B TBC1D2B TANGO6 CTSB ATP6V1B2 SLC35F6 AGO2 PMP22 AMPD3 SLC9A9 YIPF5 UHRF2 PFKP CYC1 SGK1 CEP164 UBTD2 MAGED1 PCF11 RFX7 AUP1 TRIM29 EGF CBR4 PROS1 SLC3A2 IQSEC1 CSF2RA RAB38 RNH1 XYLT1 ZPLD1 HMCES EEF1E1 NAV2 FN1 SEC14L1 BLNK TCF20 SDAD1 ARPC1A IGFBP3 PABPC1 SPTBN1 PARN DUSP10 ANKRD36 RNF44 CTSO B3GNT2 UBALD2 CPNE2 DHX40 GPHN ZHX2 NOS1 SP110 BPTF SKIL GTF3C1 PBK RXFP1 EEF2 ESRP2 KCNAB1 SEC61G ACACB TNFAIP3 ELMOD2 PITRM1 ZZZ3 MYH9 ANK1 CLYBL SCEL KCNS3 CALCOCO1 ANXA5 MKLN1 PHACTR1 CDYL2 LAMB2 MGAT5 KCNQ5 GDI2 TRIM37 CLPTM1L COL4A5 MYLK MTIF2 SIK1 ARID2 MSH2 SLC12A2 SERBP1 COL23A1 SLC44A4 ARHGAP26 SLC36A4 TENM4 SLC30A5 MAFK ID2 KIAA0825 TMPRSS2 CPEB3 LIPC PARP14 RNF43 GAS2L1 H2AX APPL2 PAQR8 TTLL5 URI1 UBE2Z CPNE7 MARK1 ARNT2 SAMD4A SBSPON NLK SLC16A14 OSBP2 NRCAM SKIC8 ANKRD10 CENPE SEC24B RELT SFI1 RABEP2 UGGT2 DEFB1 SP2 KIAA0232 MRC2 GAB1 EFR3A H3-3B TIGD2 SPIRE1 MAGI1 PLCXD1 IRS1 PELI1 GADD45A SIPA1L2 ASPSCR1 NR2F2 SMC2 TNC ETV6 GNAL PTPRE DTNA TCF3 GBP2 MANEAL ABTB3 TTC13 RSPO3 CFDP1 OSTF1 SFXN5 IARS1 SLC7A1 ARVCF PCLO TUSC1 SNCA CDH6 COG6 TACSTD2 TAB2 U2AF2 SEMA6A SLC22A23 DTNB NMD3 GRB10 SLC7A2 AFMID MORC2 UBE4B TEAD4 ASNS TTC12 PITPNA COL4A2 SDK2 MBP NUFIP2 SLC8A1 LPCAT2 ERI3 OTUD4 SCARB1 LRRC58 CCNG2 TBL1XR1 PTN HIVEP1 MAMDC2 ZNF274 GLUL KPNA4 KRT15 SLC7A11 ERRFI1 MYC TSHZ3 PIM1 STARD13 ROR1 SKI ZSCAN2 GDF15 ANKRD6 ELOVL5 ADTRP ADAR BRIP1 PISD MTMR3 TLCD4 IGSF3 TEX2 RUNX3 GPR157 NUBPL E2F7 TUBB4B SHMT1 NCOA2 GCLC RUFY4 TLE4 PAPSS2 IL7 LETMD1 DNAJC15 AP3B1 DNAJC11 CYP3A5 CPE GRHL3 PDE4D GPBP1 PATZ1 MCC NUCB2 MTHFD1L PAIP2 KIF14 USP22 ZCCHC14 EML1 HEBP1 HECTD1 TMEM33 NOD1 UVSSA ABCC5 NUMA1 ASAP2 CHST11 NDRG4 ST14 MCL1 COL4A1 SLC1A3 SRSF2 CDH5 A1BG CPSF6 MRTFB TMEM171 LRRC8D FBXW4 LRBA CD68 NFKB1 PRSS54 JADE1 FNDC3A TECR SALL1 PTGFRN FRMD4B RASGRF2 MAF CSMD3 SUCLG1 BHLHE40 HNRNPD CNTNAP2 VEGFC DDX18 PVR OASL TPD52 TET2 MYOM3 MECOM FZD2 INPP4B NACC2 BEND6 TRAFD1 UBB NANOS1 TMSB10 SPATS2L HLCS PITPNC1 TTC9 H6PD LYPD1 GMDS PCMTD1 CERT1 HIVEP3 FOXC1 RGMA LMNA HEMK2 TJP2 SMYD3 ANGEL1 UCP2 HS6ST1 DPYSL3 CALR PIK3IP1 HDLBP DDX39A MREG C1GALT1 GNAS SOX9 GNG7 MED10 AKAP10 SETBP1 FA2H DDHD1 G2E3 CLUH NUP93 SH3KBP1 PITPNM3 TMEM50A AKT1 GASK1B EHD4 UMPS ZFAND6 IDH2 CHST2 VRK2 ATP10A SPAG6 ARHGEF28 ST8SIA4 ANKRD9 SPECC1L CMTR1 MACROH2A1 SPAG17 PFKM DHCR24 KCNK3 GHR PCSK9 GADD45B PRICKLE1 CUX1 ZRANB2 GORAB DNAJC1 GTF3A SEMA3A NDUFS4 ABCB7 NPEPPS MAN1A1 KLF2 BCAR1 DOCK8 KCNG1 GNAI1 DTWD1 FXN CCDC68 SLC39A10 GPC6 PCCB ENO1 APLP2 CADM1 DPH5 MED24 ESM1 ADCK5 TACC2 TRIM24 NCOR2 FBXO11 SREK1 KARS1 GALNT5 MPV17L STXBP4 GSDMC TUSC3 HIRA ARL4D PIAS1 DAB2 RAPGEF2 PLXDC2 CDKAL1 CELF2 PRSS12 CPA6 CDIP1 TACC1 ARRDC4 KRT13 BMPR2 SMAD3 ZNF354A EIF4G3 KLF6 ARL4C CUEDC1 MRPL14 NUDCD3 PODXL CDT1 RAI1 ITPKB POU3F1 IFNGR2 NTPCR TRAF5 GSPT1 EXOC3L4 CYP39A1 SPRY2 SLIT1 ZBED3 SETD7 MPHOSPH6 CCP110 TRAPPC6B ADAMTSL1 MKRN1 HES1 PMS1 TMEM106B B3GNT7 ELAVL2 CABIN1 IPO11 OSBPL10 CHD3 KDM7A CDKN2D RAB11FIP4 CDC42SE2 SMARCA5 TAF7 MGMT NR4A3 LASP1 FTO STOX2 MCMDC2 PTDSS1 MAP4K3 SSBP3 SLC12A8 GSK3B EEFSEC CYB5D2 DSEL CACNA1A MEGF9 SMARCA2 DLG1 PEX12 ROBO1 RPL6 PRKCA ELOVL6 CHD9 TRPS1 SHCBP1 SYK MALT1 DUSP4 TNFRSF8 RPL8 AACS ZMYND11 DAPK1 THUMPD3 DGKG SLC1A5 B3GAT2 MAML2 LHFPL2 KLF4 SLC35F3 ELL2 YBX1 MAN2A1 CCN2 ST6GALNAC2 EPS15 TBCCD1 KLF9 CMSS1 CHD2 MARK2 RSF1 AGRN GPC5 RGS6 FAT4 GRIN2B CLTC NFIB RNF207 MAPK10 MME FAXC EDNRA PIK3R1 UNC5C PSD3 TAF1 SLC1A4 SOX4 ATP2C2 INTS10 GOLIM4 FUT2
